Paper: PMC9968834
Source: Rummagene, which extracts columns of genes from supplementary tables. Genes are given as human symbols even where the study used another organism, and not in the table's order.

Column: DataSheet_1.docx-1-Unnamed_0
Caption: 423 patients were evaluated and 354 were identified as meeting the criteria outlined ( **Supplemental Figure 1**)  Click here for additional data file
Genes (19): RET, ALK, EGFR, NTRK1, TP53, ERBB2, PIK3CA, MET, CDKN2A, ARID1A, NTRK2, LRP1B, ROS1, BRAF, STK11, KRAS, SMARCA4, NTRK3, CDKN2B
